Paper: PMC11211811
Source: Rummagene, which extracts columns of genes from supplementary tables. Genes are given as human symbols even where the study used another organism, and not in the table's order.

Column: btae244_supplementary_data.pdf-7-Gene
Genes (7): SLC25A37 COL2A1 FCER1G HBG2 CTSC HBZ DUSP9
